Paper: PMC10696185
Gene lists read by software from the paper's tables and supplementary files (Rummagene). Names were converted to human gene symbols, whatever the organism studied; row order is not kept.

Column: main.nxml--Gene
Caption: mild. Up to date, 18 MSMD-causing genes and 33 genetic etiologies have been identified (**Table 3**)  18MSMD-causing genes and 33 genetic etiologies [1,4,24,25]ARCADPXR
Genes (18): IL12RB2, IL12B, CYBB, IFNG, IL12RB1, RORC, STAT1, IFNGR1, ZNFX1, SPPL2A, TBX21, ISG15, JAK1, TYK2, IRF8, IFNGR2, IL23R, AR
